Paper: PMC6798660
Gene lists read by software from the paper's tables and supplementary files (Rummagene). Names were converted to human gene symbols, whatever the organism studied; row order is not kept.

Column: main.nxml--Gene
Genes (11): APC CSF1R ERBB4 FGFR3 FLT3 KDR KIT PDGFRA RET STK11 TP53
